Paper: PMC12179659
Source: Rummagene, which extracts columns of genes from supplementary tables. Genes are given as human symbols even where the study used another organism, and not in the table's order.

Column: mmc2.docx-2-Gene
Genes (5): CCND1 CDK2 MYH6 MYOD1 PCNA
